Paper: PMC7004378
Source: Rummagene, which extracts columns of genes from supplementary tables. Genes are given as human symbols even where the study used another organism, and not in the table's order.

Column: pone.0228546.s003.xlsx-sample_data-square
Caption: rodent and bat remains are stored under the inventory numbers of the samples (S2, **S3**)  Rodents–data on samples, habitats, number of specimens, individuals, assemblages and diversity.(XLSX)  Click here for additional data file
Genes (8): ARHGEF15, MAB21L3, C9, F7, C4A, ATP5PF, ACKR2, C6

Column: pone.0228546.s005.xlsx-archeo-square
Caption: and S4 Files. Archaeological finds and macrofossils are stored under their individual repository numbers (**S5 File**)  Archaeology–data on archaeological artifacts and anthropological remains.(XLSX)  Click here for additional data file
Genes (6): C9, ACKR2, F7, ATP5PF, ARHGEF15, MAB21L3

Column: pone.0228546.s001.xlsx-samples-square
Caption: samples were taken from one layer. The details on sample locations are provided in **S1 File**  Lithological and geochemical parameters of sediments.(XLSX)  Click here for additional data file
Genes (6): C6, C4A, C9, MAB21L3, ARHGEF15, ACKR2
